Paper: PMC5410061 (part 11 of 13)
Gene lists read by software from the paper's tables and supplementary files (Rummagene). Names were converted to human gene symbols, whatever the organism studied; row order is not kept.

Column: 12864_2017_3719_MOESM3_ESM.xls-Book2_Peaks_related_genes_in_LM-Unnamed_7
Caption: recurrent peaks among 4,544 expressed genes in LM, and 2,826 m6A recurrent peaks among 2,1**3**  data 1. m6A peaks and related genes in muscle and adipose tissues. (XLS 3209 kb)
Genes (683): ALDH3A2 MRPL40 MLF2 NFKBIB HCFC1 CLEC3B PPP1CC SART3 BAG1 BRD2 ZBTB48 UAP1 MMP2 EIF4EBP2 FAM50A KDM5C DEK GNPTG TMEM204 TMEM47 GADD45GIP1 ARPC5 C1orf21 CALU UBE2K SRPK3 NDUFB8 PSMD2 NUDT4 RRAS G3BP2 PPP1R3F CRKL AKIRIN2 GPANK1 RHOB EDF1 DPM3 STRBP SH2B2 UCP3 RAB21 KY CDC42EP4 MRPL55 LTBR SNAP29 SERTAD1 ITM2B ANGPTL4 TBC1D4 MLXIP BMPR2 PPP2R5A AASDH MIB2 TMEM140 DMPK TNIP1 RPS6KB1 FSCN2 MPC2 HSPB3 YWHAQ CCDC124 ANO5 RNASE4 WNK2 PRKACA TEAD4 PANK4 PTPN21 LAPTM4B WDR13 GGNBP2 DYNLL2 HDAC2 TRMT112 ZNF524 COPS9 CCDC80 AGPAT1 CDKN2D APOE GOLGA4 AUP1 BBLN MPHOSPH8 PCCB BRMS1 MYO18A CLIC5 TRIR RAB24 HSP90B1 PIGQ ATG9A MAFF CPEB3 C1orf35 TPM3 AKIRIN1 AK1 SSR1 EGLN2 EGFL7 LONRF3 EGR1 MRPL36 ZNF316 HR CAMK2D JUNB ZNF202 BCL9L FXYD1 SNTA1 ZBTB10 IMP3 FITM1 DCAF7 EMC8 ENG GADD45G RPP25L MAP3K14 PCED1A FAM43A RAB35 RSPRY1 NAA30 PHLDA3 MINDY1 DNAJC14 TRMT2A ATP1B4 FKBP8 TPST2 NRDC FBXO31 PRELP FAM47E-STBD1 ZNF768 SPAG9 DHX34 ANKRD13C TFPT COA3 ANKHD1 PDCD5 CDKN1B UBE2J2 MRPL3 ENSA HMGN2 TNKS2 LATS1 KLF13 AAR2 OPTN IGFBP7 COL6A3 TSG101 RAB5C PKDCC TIPARP MGAT2 SLC16A5 APBB1 PHKG1 TCEAL2 HOXA5 NUS1 NOL3 MAPRE3 APBA3 AZI2 TPPP3 TTC9 UBE3A ZBTB47 ZNF672 ZRANB1 CDKN2C DCUN1D5 CLEC14A PI16 HYAL2 C1orf74 SLC29A1 DCUN1D2 APLP2 SRSF11 PPP2R5B SGMS2 GAMT ANKRD39 UBE2H DDX17 NARF BRIX1 DTNBP1 ACBD6 SPR LACTB RPL36A PPP6R1 MAP2K7 RNF19B TPM1 STK25 TGFBRAP1 CDC37L1 FOXO1 CSNK1A1 MCRIP2 MYLIP SLC35A4 ATXN7L3B NTN4 PPP1R14B PAFAH1B1 TSLIG3C SH3BP5 PPP1R16A ZNF622 PPP1R9B PPP6R2 LAMC1 ACSL1 PLCD4 PPP1R12B PLA2G12A PTPA MACROH2A1 ZNF75D SPCS1 RANGRF ARAF MAPK14 SMG5 ETF1 SRP68 CD164 CASZ1 ANKRD11 NPEPL1 TNNC2 ARPP21 YWHAG PLPP1 LRRC24 MAPKAPK2 PPP1R14C EMC9 GFOD1 NR2F2 FUT1 HNRNPAB SMTNL2 FBXW4 SCN1B TMEM59 SAFB2 SH2B1 GORASP2 RNASEH2C E2F6 MAGEH1 TOMM22 APP GPC3 CCDC102A RBM38 SOD2 SYNM DENND4B COG1 CDK9 KIFBP SWSAP1 EMILIN1 C2orf42 MRPL9 DYNLRB1 RBBP7 NMT1 KCNN3 LIPE EMC4 CYSTM1 PEBP4 SHOC2 OSR2 JPH1 PPP1CA SNRPD3 MEX3D IKBKG NABP2 TASOR FAM174A KLF6 SH3D19 CEBPD GRB2 GHITM SLC16A3 CST6 OGDH MMP14 SMIM12 P2RY1 PABPN1 TUBB4B ZFP36L2 PRMT1 USP21 CLDN12 XPOT HOMER2 DNAJB2 PPP1R15A SUDS3 FUNDC1 RING1 NUFIP2 GLUL EPM2A NR1H2 GNAS ANKRD9 PARP1 ANGPTL1 AIFM1 PAPOLA STARD10 GYPC ENHO MIF CHD8 GMPR2 RILP WNK1 SIX1 POLR3D SYAP1 RITA1 SOD3 METAP2 PENK DNAJB1 HS6ST1 ZFAND6 FOXN3 HECA LENG8 TST ABHD13 SMPD1 CDK2AP2 ACTN4 PRKAR1A SFSWAP CST3 PEDS1 LMTK2 INO80C POLE3 NUDCD3 NEK9 CD63 NDUFS6 STRIP2 MRPS34 FN3K UBALD2 DLG5 ADI1 RANBP1 SMAD6 UQCC3 PSMD7 LRCH4 DHX32 PARP3 SLC35F5 PSMG1 UTP3 UBTD1 SNX27 HMGN4 FBN1 PPP1R3G ATXN7 JMJD6 ARAP3 DIAPH1 FAM32A BTG2 ARPP19 SCO2 MYOC RPL31 FXR2 NDUFC1 GPS2 LRIG1 NR2F6 UQCRQ KLC2 TMEM115 LRRC8A ZBTB44 ESRRA SPRY1 RBM24 TMEM259 AP2M1 CXXC5 GASK1B DET1 ZFAND5 CDC42EP2 SAMD4A ACSM5 SGMS1 STIM1 CLU MLEC SLC9D1 IL6ST HNRNPU TRIM44 RALBP1 PCF11 MORF4L1 PIGO PFN1 LMNA MSL1 CFD GTF2E2 HIVEP2 PAGR1 RUSC2 DOHH CRLS1 BACE1 SNRK CCDC6 PODXL DR1 AKT1S1 DESI2 SLC43A2 CPOX VIM USP38 RNF7 RARRES2 ARMCX3 KLHL21 ARL2BP SMAD7 ZNF239 KLF9 C1QA KCNJ8 ARMCX6 UPRT LZTS2 HSPA2 ATG3 HSD17B8 CMAS FH MYC SRRM2 UBAP1 KAT8 INSYN1 CD248 SPAG7 DUSP10 TBCD SOCS7 EIF3J ILK PRPF38B ATG4D SUPT5H PKM ARL6IP4 RPP38 BOLA1 MRFAP1 FBXL4 NR3C1 DEPTOR ATOH8 LIG3 MAN2A2 DLG1 CZIB BAHD1 CDK13 ACTR2 ZNF839 CCDC8 GNB1L TERF2IP WDR26 ISG15 RAB10 PRKAG3 CLPX FBXO9 TNRC18 CACNG6 VEGFA PGRMC2 TXNDC15 PUM1 C19orf53 UPF2 ZNF830 RNF14 SDF4 PCBP4 FASTK S100A16 FKBP4 RNF128 ANGPTL2 SLC1A5 CACNG1 WAC TIMM13 UBA1 TEX2 GNG11 SLC41A1 SCN4B BPNT2 ARK2N RHOQ FOXO3 CLTB ZNHIT6 TBCB SLC44A1 HLCS FOS YWHAH SNX21 IL18BP C11orf68 GALNT15 HDGF COX6A2 SEMA6C ECSIT ZNF697 CAVIN3 CTNNB1 TMUB1 PLIN4 RALY AMOT CACTIN RAD23B FOXO4 STX16 BIRC2 ROCK1 MAF1 MID1IP1 NFIL3 GSK3B EHD2 ATF3 BIN1 IRF2BP1 BRD4 DDX59 FDX2 CIB1 CBX1 NAA50 ST3GAL2 GPAT4 URI1 NUDC NEK7 CD14 ANKRD40 AHNAK HBEGF RFXAP TSC22D2 CLIC4 CCNG2 RAB9A ARF1 VPS72 TMEM243 MGAT1 FBXO32 PER1 TRIM8 ZFP36L1 CEBPG QRICH1 RBM42 CNRIP1 RNASEH2A IGFBP6 AEN SAP18 NTF4 CARNMT1 MIEN1 POP7 SART1 SHISA2 BRD10 EHBP1L1 CD93 CDC37 CAPNS1 SLAIN2 KIAA2013 GLRX5 VKORC1L1 PTCH1 SUMO3 COX17 BRD3 SDHB PRSS23 GET3 RNPS1 OAZ2 SPCS2 NELFB TNIP2 MON1A PRDX4 DCUN1D3 SUN2 NOSIP NFKBIA GYS1 ABHD17A SNRNP35 KIAA0513 MRPS24 PPP1R10 PPP4R3A PTEN AHCYL2 KLHDC2 EIF1AX MEMO1 PIGY BRMS1L ZNF609 NANOS1 MAP3K10 PSME3 DNAJB9 FAM3C PXDC1 MAPK8IP3 TGFBR2 CDC42EP1 TENT5C YKT6 SERTAD3 TP53INP2 IGFBP4 BHLHE40

Column: 12864_2017_3719_MOESM3_ESM.xls-Book2_Peaks_related_genes_in_LM-Unnamed_8
Caption: recurrent peaks among 4,544 expressed genes in LM, and 2,826 m6A recurrent peaks among 2,1**3**  data 1. m6A peaks and related genes in muscle and adipose tissues. (XLS 3209 kb)
Genes (852): DEAF1 MMP14 RGS3 SLX9 PPARD BAZ1B TFE3 UBE2Q1 GADD45B JAGN1 SMTNL2 ANGPTL4 PQBP1 GATD1 TSPAN17 NOB1 PCSK7 TSHZ2 PPP1R15A TRNP1 NENF CLK2 HADHA C1QA ACVR2B SETMAR MTFR1L RHOB VPS28 TSC22D1 SUPT5H HSPB3 SDF2 ZBTB7A EIF6 UNC45A PINX1 SLC25A28 ZNF598 KLHL30 ZRSR2 TIMM13 SDHAF1 MRPS34 ROBO4 IKBKB RAB9A PDIA4 ECI1 HPS4 NAT10 KDR ACVR1 MAP3K3 TUBB4B DPM3 ISG15 RAPGEF1 PHF13 WDR4 FHIP2B ISCA1 IRF1 HARS1 C1orf74 PRKRIP1 CLIC5 SRPK2 FAM43A PCIF1 SEMA3F GRPEL2 NAA10 TAF11 MBD3 NTHL1 CCDC51 CCL21 RHOBTB2 PAGR1 TSEN34 FOSL1 SLC25A30 TUT7 DDR1 MRPS26 CAPN1 FDX2 SH3GLB2 MMP11 ENHO TRABD OGDH FUS MIDN WASHC1 YWHAG TEPSIN PHACTR2 TMX4 RUNX1T1 MAP3K14 IAH1 SMIM12 MED27 BMP4 PAF1 CSK GIGYF2 NTF4 FN3K IQCC NRP1 MRPL21 GALNT11 CPXM1 POLR1G ENPP1 DELE1 ALG12 MRPS2 ST6GALNAC2 COMMD9 MUL1 RSF1 COA3 DDX20 MYOC EFTUD2 SELENOO B4GALT5 SOD3 C1QTNF5 TRIM21 CHCHD5 TIMM22 FOXK2 AEBP1 MRPL40 MCAT SEMA3B RAB11FIP3 LENG8 NPEPL1 OLFML3 KHDC4 BRMS1 VEGFB GPS2 SGMS1 PLK2 CTBP2 KDM4B SLC25A43 MRPL46 ABI3 MYC LAMTOR2 SERPINE1 IL17RA UBE2J2 ZNF830 ANKRD9 HEYL NMT1 RETREG2 HLF WDR45B UBE2L3 ECSIT TRRAP CYB5B BOLA1 ANKRD54 C1QC ATP6V0E1 MRPS24 MMP19 BACH1 SLC35A4 SLC8A3 ABL1 PRSS23 PREP TPRA1 DENND2B IRAK1 LARP4 TAGLN ADPRS ENG ATG4A TNIP2 NR2F6 SCAP MRPS27 USF1 C1R SSH3 CHMP6 DERL1 ABCF1 SRP68 TMEM140 RRP7A MPV17L2 TNRC18 NARF GEMIN5 LDOC1 NIBAN1 ULK1 STX16 PDE7A RBM38 TNFRSF1B ARHGAP1 SEMA4D CDK9 FBXW5 TARBP2 RAB24 LMO2 CD93 RPL36A THY1 TRADD SMPD4 FAM50A GRHPR NFIL3 RNF157 TIMM44 TAF8 RILP RALGDS SOCS7 SPRY1 ZNF697 TRAF2 MRTO4 UBTD1 TMED9 CYBC1 MIER2 P3H3 CD99L2 PBX2 SCAF8 ZNF213 POLR2E CTNNA1 DDX49 CFAP73 HMOX2 RABL6 TNFRSF1A MON1A ZFP36L1 PDE7B PHLDA3 TMEM160 MRPL16 SLC2A4 CNN1 SLC25A38 ATXN7L3B CDC42SE1 CHRDL1 ZNF511 CDC42BPB POP7 EFNA1 BMP1 UCK1 IL4R ZBTB48 RALY DNAJC3 THAP3 GOSR1 SHC1 TMEM80 GPC1 SLC25A25 GMPPB STX5 CNOT3 NR2F1 TMUB1 AGAP3 KCNB1 PEX14 FAM107A BUD31 MAPK12 NOSIP MGAT2 DAXX CRTC1 CDC42EP4 THBS1 WDR33 ZBTB16 SCAF1 OGT TRPC4AP CDC42EP2 GPANK1 KY NUBP2 STK25 CD151 LETM1 BCKDK AFG3L2 APOE NR1H3 ZNF692 LRRC42 CAVIN3 USP4 ATF6 SLC66A1 IMP3 MRPS11 FOXO1 KCNH2 DPM2 GPAT4 RCL1 NUP98 KDM6A TRIR NUDT14 PPP2R5B UROS ROGDI DRAP1 MAMSTR SLC16A1 LRRC20 TRIM3 VAPB PLEKHJ1 HSF1 PPAN DPP7 ZFP64 RPP25L AXIN1 VWA1 CHST7 BAP1 UBE2QL1 PRPF19 BHLHE40 CAPN15 CCNQ GCN1 RGL2 TRIM27 PREB ALDH5A1 BCAM HOMER3 DHRS3 WDR45 FUNDC2 FAM174C RRAS KDM5C ADM DDX56 RNF4 PUS1 MAPKAPK3 ARMC6 AARS2 ZFP36L2 UQCC3 MGRN1 CDC42EP1 TMEM42 IGFN1 MAVS LMO4 TBC1D10B ARHGAP35 NNAT PEMT PACSIN2 TFEB SDF4 TUBG2 ULK2 BSCL2 INPPL1 GSTZ1 TPRG1L SPOP RDX FOXO3 UQCC4 GMPR NAXD GBP1 ZNF768 TRIM47 ICOSLG NDUFS6 GYPC RRBP1 RAB8A TMEM100 RAB11B ABHD17A SAP18 NXN HYAL2 COLGALT1 CCM2 DBNL SIK3 TTC4 EGFL7 PRRX2 DOHH CNPY3 SAC3D1 ARHGAP44 SLC25A29 MRPL14 EPS15L1 POPDC2 TINAGL1 TOMM40 GAS2L1 NCLN PTH1R LTBR SUMO3 ATP6V1F IGFBP5 CCDC124 SEC22C C19orf47 NAT9 ZEB1 CHMP1A MRFAP1 CLDN12 PRCC HPS6 PPARA FAM53B TOR4A DEDD2 ISLR UBALD2 EXT1 MIF HBEGF MEN1 ATP2B3 ADI1 EIF2AK1 ZDHHC5 VAMP8 BPNT2 FTSJ1 USP20 MRPL28 NTMT1 CAMSAP1 JUNB TMEM141 TBL1Y RIPK2 NDUFAF3 MBD1 TP53RK EVI5L DESI1 GUCD1 ADCY2 TAB1 PTX3 GRWD1 ITGB1BP1 RING1 SLC25A36 CHST10 ALKBH2 CD14 LMF2 PCBD1 REXO4 GFOD2 VCAM1 COL5A1 NDUFV3 IRF2BP1 CREB1 MTRFR UBIAD1 KCNT1 TMEM185A PCDH12 ECHDC2 TNIP1 GHR INTS3 COG4 MED18 PCNX3 ERBB2 RXRB FBXW7 F3 EDF1 MAGIX CD40 ABCB8 SGK1 ACVR2A DIPK2B CHKB G6PC3 TBC1D20 CABLES2 CUL1 PABPN1 TMEM204 ATG2A RALBP1 LRRC66 PER1 AVPI1 F11R MAP2K6 EIF4EBP1 SNED1 ASB2 AP5B1 RNASE4 TNS2 NDUFA10 SRSF4 NCK2 TMEM115 MAMDC4 IL17RC DYRK1B EML1 NPR1 ARRDC2 BCL3 NHERF2 PLOD1 ACAA1 EIF4G1 C1orf174 GPER1 UROD SLC16A3 TSR3 GAREM1 SLC25A20 KLF4 RIN3 FAF1 HLX GIMAP6 MTMR1 UPRT MEDAG RNF121 INSYN1 FOXN3 NUDT2 MPI IER3 RNF122 HYOU1 RNPEPL1 CCDC71 RPS19BP1 SLC25A19 ARL4A ENTREP1 CCN1 MLXIP EBP PYM1 PTPN1 MGMT H1-3 ABHD12 GLT8D1 QRICH1 NFKBIL1 CSNK1G2 AUP1 TUSC2 OLFM1 GDF9 HS6ST1 RIPOR3 CYB5D2 NKIRAS2 CDH11 BTBD2 GTF3C1 GGTA1 GNA12 SMC1A LYPLA2 FDFT1 NKAPD1 VPS51 PIAS4 WRNIP1 SSR2 GAB2 HOXC6 MAPT ABLIM1 YIPF3 OSBP SNX17 CAMK2G DNMT3A LTO1 ART1 UBALD1 MICU1 FAM78A NOP14 ZNHIT2 PDE4B MAF1 PSEN2 ICAM2 JOSD2 CLU PIGQ ACTMAP TP53BP2 AKAP13 SWSAP1 PTTG1IP PCED1A CTSC HTRA3 BNIP1 DUSP26 CDS2 TUFM LRP3 MTOR MED16 EMILIN1 SUPT4H1 SCARB1 PLCD4 SH3GL1 P3H1 CD83 ICAM1 TBC1D25 TBC1D17 RTF2 C11orf68 TMEM9B RAMP1 APOA1 ANKRD39 CPT1A SCARA5 CLK3 MECP2 DHX34 TPPP3 KCNJ8 KMT2E HTRA1 MPG ITGA5 MTSS2 POLR1A DTNBP1 RPL13 RBM4B ZIC1 RBM22 SIN3A CHTOP MOCS1 PRPF31 PSMD4 DAZAP1 TXN2 PLAT EHD2 P2RY1 FBXW4 C1QTNF2 CD248 GDE1 FAM20B CALR OGFOD1 CARM1 GTF3C5 ACIN1 LMAN2L MICOS13 SLC5A6 CARNS1 G0S2 ZDHHC7 PSME3 INSIG1 CIB2 CUTC SLC49A3 FYN SIRT3 MIGA2 TRAPPC2L SLC60A2 ACADS LAMTOR1 MKNK1 FNDC1 TMEM259 MCRIP2 ARID1A TAX1BP3 ADPRHL1 ANKRD11 PPM1G TNK2 DOK1 ELMO2 DNAJB1 PPP1R12C YPEL3 SYT12 BNIP3 ZNF526 RGS2 PPP1R16A COG8 ICMT ELOF1 NFYC IKBKG IFNGR1 NSUN2 ECHDC3 ERP29 PLXND1 HES1 CSRP1 NT5M AKT2 MIB2 VPS11 RPS6KB2 RCN3 GADD45G CHPF STK35 WHAMM FBXO32 PSEN1 FKBP8 PPP6R2 CTU1 TMEM53 ZNF524 TACC2 BCL7C CDIPT B3GAT3 PNKP GADD45GIP1 ATF5 TRNAU1AP GRK2 PLAU ASB6 ZFP2 NOP2 TMEM129 MED11 ERG RANGAP1 BCL7B NTMT2 CC2D1A TBKBP1 FNDC5 FBLN5 CREB3 RRAGC CUL4A ZFYVE19 FUT1 ETS1 ZFAND2B MID1IP1 RUNX1 ITM2C SLC37A1 CNOT11 ARPC5L FDPS CHLSN SH2B1 RPP38 UQCC1 VEGFA HYI RHOT2 ATP2A3 PHKG2 PLCG1 KNOP1 LRRC14 LSM7 CD44 TXNL4A WTAP SSU72 C19orf53 MAP2K4 SP2 GCHFR ETS2 SPEN PBXIP1 CLEC3B NME2 PPP1R3G KIRREL1 RAD54L CILP ERLIN2 THOP1

Column: 12864_2017_3719_MOESM3_ESM.xls-Book4_Peaks_related_genes_in_LA-Unnamed_4
Caption: recurrent peaks among 4,544 expressed genes in LM, and 2,826 m6A recurrent peaks among 2,1**3**  data 1. m6A peaks and related genes in muscle and adipose tissues. (XLS 3209 kb)
Genes (267): DCUN1D3 TNRC18 CHST7 SART1 PPM1B BTG2 KIAA2013 VEGFA ZNHIT6 ACSS2 MAN1A1 DACT1 FAM50A ZFYVE1 RASA1 HNRNPU SERTAD2 TMEM115 DTX1 GFOD1 WDR26 PLXNB1 GPANK1 NUAK1 FOXO4 SRP68 TCEAL2 RARA DNAJC21 SMAD2 IRX3 BRD2 LAMC1 RILPL2 QRICH1 TST ZBTB11 C5orf24 BORCS6 YBX3 HEXIM1 CXXC5 TRAPPC12 CLEC14A SLAIN2 MOB3C C1orf115 FAM43A CCDC85B HSP90B1 WDR24 KIF3C CD248 TNC EHBP1L1 FBN1 FIBIN SMAD6 PLIN4 ZBTB18 CSNK1G2 OAF TUT7 CD93 IRF2BP1 SNRNP35 ZNF316 UQCC3 UBE2H BACE1 RUSC2 SPRY2 TPM2 MYO18A DNAJB1 PJA1 TRIM26 ARL6IP4 TCEAL8 ZNF768 MGAT2 SLC25A29 KLF4 DCHS1 MBP CD14 DHX34 MGAT3 SAP30L HCFC1 HNRNPUL1 ZNF239 CCDC82 MSL1 BAHD1 SLC15A3 ZBTB10 EGLN2 HYAL2 TMEM214 SH3BP5 ECHDC3 SFSWAP TRIM8 ITPKC CDC42EP2 ZNF830 FASN VASN MPHOSPH8 SPRY1 PI4KB PABPN1 SART3 PELO ZNF609 ARL4A CLDN5 METAP2 POP7 JUNB MAP3K11 UTP3 NRDC ZBTB16 CREBZF CHST14 LRRC8A CLU IER3 PXDC1 KLF13 IFFO1 RRBP1 OTUD5 SMIM15 CCDC124 LAMB2 TNRC6C RCE1 DMRT2 LIG3 SMAD7 OGDH ATOH8 FOXN3 PTRH2 NOM1 MYLIP PKD2 SRF TGFB3 PPP2R5A FOXO3 SPCS2 ZCCHC9 RHOB SMPD1 UPF2 PPP1R15A CDC42EP4 PCDH7 MAP3K10 SERBP1 TMA7 ZBTB7B SAFB2 AHNAK CDC42EP1 H1-3 SRRM2 TSHZ2 SH3D19 KLF9 DNAJC14 CHD4 DLG5 NSD3 TOR1AIP1 JCAD MRPL36 TSC22D1 PGRMC2 SOD3 PAGR1 MTF1 AEBP2 APBB1 MAP6 CDK12 MAN1C1 PSMD2 GPRC5B ARHGAP35 TPM1 PLEKHF1 ARIH2 PPP1R9B ARAP3 RILPL1 ZBTB47 ACTN4 PSME3 GADD45G ARF6 PPP1CA NMT1 NR2F6 ARMCX3 NR2F2 UBE2K EMILIN1 STX4 ANPEP NR3C1 ZBTB7A NDUFB8 TIMM29 CCDC80 TRMT2A MMP2 SMARCD3 MYOC KLF15 CCDC102A TMUB2 DEK CEBPD DENND2A FBXW4 DGAT1 SUPT5H TGFBRAP1 FKBP8 ADAMTS1 CAPNS1 IER2 HMGN4 CHST15 ANGPTL2 SOX17 C1orf74 SCO2 BRMS1 ZNF22 HNRNPAB CITED2 WNK1 ARMCX6 MGAT1 IRS1 G0S2 THBD BRD3 MXD4 TCAP CHMP4B ADD1 THRA SPAG7 PPARD TRIM44 C11orf68 DEPP1 MARVELD1 CEBPG SHOC2

Column: 12864_2017_3719_MOESM3_ESM.xls-Book4_Peaks_related_genes_in_LA-Unnamed_5
Caption: recurrent peaks among 4,544 expressed genes in LM, and 2,826 m6A recurrent peaks among 2,1**3**  data 1. m6A peaks and related genes in muscle and adipose tissues. (XLS 3209 kb)
Genes (833): TOR1A CCDC85B SLC37A3 TNFAIP3 ZBTB34 LIFR TAB1 MRPL54 PPP1R3E B4GALT7 DCUN1D3 PAGR1 MGAT1 NSMCE3 ATP9A BNIP1 RIPK1 FOXK1 OSBP C19orf47 CALHM2 HOXD4 ERBB2 CHST14 TBC1D10B CPTP SNRNP70 PTOV1 GPATCH4 SMAD2 TCF15 ITGAL AMOTL1 TBCC KMT2A ADPGK PURA OLFML2B SOCS3 TMEM63A KAT6A ZNF653 ATG2A ZDHHC14 PLCG1 RSF1 IQCC SNRNP35 HIVEP2 PLEKHO1 PINX1 CFAP410 JADE1 MTMR1 EXOSC6 EME2 ADGRD1 HLX MAPKAPK2 AP5B1 RNF157 TESK1 FGF18 CIAO3 HSPA12A TMEM200B SDHAF1 SLC11A1 PRPF38B SLC16A7 PEX14 ITGB1BP1 ARF6 SH3PXD2B POP7 USP10 RREB1 MAP1B WDR91 ST6GALNAC2 SIN3B TAGAP ANAPC7 IKBKB P3H1 ITGA5 GAS2L1 ARHGAP21 ARID1B CCDC9 EPDR1 RABGEF1 SH3BP2 ALG12 RAB35 C12orf43 NDUFS6 CDCA4 FBXW7 N4BP3 CHST2 TRIM8 FBXL19 MED9 NARF MRTO4 SH3PXD2A NTMT1 PIAS4 TIAM2 LLPH NEU1 ZNF618 BHLHE40 MAF1 UROD PMEPA1 AHDC1 MAFK MGAT2 MARVELD1 RFLNA CCNQ SSU72 RASA3 AGAP3 UROS NTF3 PAF1 EHBP1L1 HOXA6 CHD2 KBTBD2 ZRSR2 FAM180A TRAF6 CORO2B PODXL CKAP4 DAAM2 NEK9 PRRT2 KDM5C DDX21 UTP3 CDK13 BLOC1S4 LRATD2 TAPBPL ERG ZNF282 MRPS34 BICRA NET1 WIPI2 ADGRL2 LUC7L PCSK7 C1QTNF7 MTHFR GPAT4 RBFA TMUB2 STX11 BHLHE41 LURAP1 PPP1R16A NHSL1 TCAP S1PR2 MSANTD4 CLIC5 YWHAG CUL9 CDC42BPA FAM89A RALGPS2 MXD4 ERP29 EGFLAM GADD45G TBC1D9B TSHZ1 OLFML2A DDX20 H1-3 CYB561D1 SCARF1 LMO2 AGAP1 PRF1 ADM ZHX2 EFNB2 HOMEZ ZBTB18 IL10RA PPIG SYNE3 STK35 SYNJ2 LARP4B POGZ RABL6 RPUSD1 COX19 EXT2 MAGI3 ARL4A CHPF IRS1 TBC1D16 NIBAN1 NUBP2 PCDH12 ANKRD40 H2AX ICAM1 RNF26 WTAP ISG15 IER3 NIPBL ATF3 ELOA TAL1 RGL1 FOXO1 NFATC2 RRS1 RBPJ ABCA1 GLI4 BRWD3 RAPH1 RPS6KB1 NFIB SEMA6A JAG1 URGCP RIN3 SAP30BP TACC2 PTGER4 CHST12 MTSS2 RGS10 SPAG7 WDFY1 GIMAP1 TGFBRAP1 ULK1 TENT5B TAF5L SRSF4 FBXO32 ZGPAT TMEM80 SP1 NUDT1 CTBP2 NSD1 DNAJC3 RND3 ZFP64 TNS3 CCDC9B GPER1 IL17RA LYN SLC35E2B PLEKHO2 FAM47E-STBD1 IP6K1 C5AR1 ZNF830 ENG FURIN LRIG3 IER2 TCEAL8 LRRC8A CDS2 MPG EMILIN1 PDZRN3 DEAF1 CEP120 FOXO3 GALNT2 CREB1 RGMA IRF2BPL BMP4 TOR1AIP1 NHERF2 RAB20 PGAP6 PPP1R3G ANGPT2 ZBTB43 ARHGEF3 ANKRD27 EFNA1 FAM20A BCAR1 ADRB2 CWC22 TOR1B MBD3 ZNF503 PRMT9 NUP62 TIMM29 NOB1 PTPRCAP ANKRD28 PEAR1 SECISBP2L ZNF524 TRIM68 SOX4 RTL6 KCNJ8 KLF7 NAT9 TMEM8B IZUMO4 ZNF202 TOP6BL PTH1R DOHH TMEM175 MLXIP SIN3A KCNB1 IRAG1 SMIM15 SLC25A28 SEMA3G SRF GPR146 PNPLA3 CITED2 TBL1Y TMEM204 CHMP6 B4GALT5 RAB13 PITPNM1 FRMD4B CHERP TFE3 SETD5 TSR3 GJA4 DIPK2B GALNT1 BMPR1A CES1 ZNF366 ADNP TOR4A CNNM4 LDB1 TMEM42 DUSP10 HMGN4 UBE3B PCYOX1L FBXO42 CNPY3 GCC1 CCM2 GRK3 TRIM26 PTX3 CBR3 BORCS6 TCEAL2 PLEKHG3 ICAM2 THSD1 MESD KHNYN ZNF281 TRAPPC12 SFT2D3 PIK3CA IL17RC STN1 CREBBP E4F1 UVRAG STX16 SMUG1 SASH1 NISCH CBARP VIPR2 ATP8B2 PPP6R2 CD93 SZRD1 SERTAD1 C7orf25 NSUN2 FITM2 JADE2 CTNS SCARA3 FBXW2 ORAI1 PDE4B ANKRD39 SLIT2 LIMA1 ZNF787 UBTD2 GATA2 KLF13 SART1 P3H3 ADGRA3 EHD4 ZFTA C2CD2 SLC35E1 ZNF438 ZNF398 CBX4 EHD1 ICOSLG SIAH2 TNFRSF1A SNRK AUTS2 ADAMTS15 PER1 ULK2 ZDHHC12 GPR153 SAP30L ARMC1 CD40 ING2 RCSD1 ZNF526 USP4 KLHL29 TECPR2 RBM15B ESS2 ZC3H4 RAPGEF1 PLAUR KLF9 ZNF395 SLC41A3 SLC66A1 TRAK1 BICRAL AFG3L2 TTYH3 SCAF8 LIN54 HTATSF1 GIMAP6 PHF13 NSD2 UBALD1 ICMT FTSJ3 ASB6 MECP2 CSK ASRGL1 FBXO31 CEBPG NSRP1 TSKU PTRH2 THAP3 SMKR1 PNN HOXB3 SCAF4 MAFB B4GALT1 RETREG1 PHETA1 DDX31 SOX12 PEG3 KIRREL1 MUL1 SH2B3 PCNX3 ABLIM1 EVI5L DDX42 KIAA0513 ADO TADA2B HDGF GFOD2 VPS26C OTULINL PPAN CCDC14 MED1 MRTFA TAPT1 SERTAD2 ANGPTL4 INSYN1 SPRY1 TRIM47 MRPL16 CTIF PITPNM2 DEF8 RIC1 RIMOC1 MARK1 C1orf74 ZBTB2 ETS2 WDR26 ECHDC3 ACVR1 DIPK1B CCDC149 CLEC14A DLL4 TRADD C11orf68 PYM1 WDR4 NRP1 ZSWIM6 CDC42EP2 NRP2 ZNF71 UBE2Q1 GLYR1 SPRED2 UBE2O RASSF10 CAMSAP2 SMO TRIM65 GGA3 RRP15 FAM20B EBP NKAPD1 TENT4B YAP1 CYB5D2 DNAJC18 YJU2B KIF1C GFOD1 DOK1 BTBD7 ABI3 ATRN METRNL SMPD1 CHD9 CHD7 ADCY5 ATXN7L3 IKBKG SOBP KCTD10 ZNF174 ARHGAP6 FOXK2 SEMA6D PELO MCAT FOXN3 LDLRAD4 DEPP1 LARP6 PLOD1 NR2F1 SLC25A37 A4GALT ZNF576 LRP3 ABCF3 PRRX2 SIX2 WDR55 ADRB1 LRP6 EXOSC4 EIF4G1 FHIP2B GAL3ST4 ZNF512 GNA12 GLIS2 ZNF768 BOC RIPK3 COG4 TRIM21 FAM43A TOE1 DAB2IP THBD MAGI1 CLMB ARHGAP25 EMSY UBP1 MRM3 FRMD3 CCAR2 N4BP1 DEDD2 MICAL3 SYDE1 EGR2 CLDN5 MRPL21 AP5Z1 ZNF496 ZBTB17 VEGFA RHOB TMEM186 PKD2 FGF2 GAS7 WSCD1 ADAMTS5 SOD3 STX17 G0S2 TPCN2 VASN RNF19B MED11 ACVR2A SLC38A10 CAMSAP1 PEAK1 PPP1R26 ARL16 CYREN CNIH3 MAP3K3 LTBR ETV3 ANKH IL4R UQCC3 ZFTRAF1 ACIN1 MEOX2 UCP3 MED19 RBM38 CHPF2 IFIT2 PLXND1 RNF4 CD14 FAM53B ABL1 TTC28 POLE3 RIC3 DES ARHGAP35 BCL2L2 POLR3E GADD45B BCL2L13 PLAT ZNHIT2 CHKA KCNQ4 GASK1A TLNRD1 SCARA5 ZBTB7A RGS3 NPLOC4 NFKBIL1 PARS2 MRPL14 DYRK2 IGFBP5 LETM1 NUAK1 KAT6B CEBPD PRICKLE2 ATF5 OTUD4 WDR45 TBC1D1 ST3GAL2 SCO2 NAT10 SIRT7 SUPV3L1 OLFM1 RARA SEMA3F EMILIN3 SOX17 TARBP2 SEMA3D SETX RALGDS PLEKHH3 HDAC4 TMX4 SERTAD3 FJX1 ZBTB22 CTU1 PRDM4 RAB11FIP4 SLC16A5 HS6ST1 HPS6 HRH1 C1QTNF2 RIPOR3 BPNT2 PPP1R3B AMBRA1 CRAMP1 PTPN1 ZNF703 SLC35F6 USP6NL LRRC32 CDR2L ARHGAP32 TMEM53 SSH1 AP5S1 MEGF8 GADD45GIP1 KSR1 ESRRA KMT2D FAM171A1 KCNK5 FKRP RNF145 NIBAN2 TEN1 ITPKC FUT8 SPRY2 TENM3 RNF121 ASB8 AZGP1 CLEC3B ZBTB47 MSC CREBZF OTUD7B CCDC102A RIT1 NOTCH4 ZNF598 EN1 CDC42EP4 SCO1 POLR1G TSLIG3A REXO4 HEXIM1 OLFML1 LARP1 NXN POFUT1 C1orf174 HOXD8 MRPL36 CHMP1A PLK2 SPPL3 GIMAP4 SLC43A2 TGIF1 RPRD2 PLEKHF1 DGKZ TRIL GATAD2A TUSC1 CEP164 RGS1 WRNIP1 MAP3K11 ARHGEF15 POMGNT2 CHST3 TMA16 IFIT5 RUNX1T1 ISCA1 GAB2 FZR1 CPXM1 CD248 PPP1R3D WBP1L GMPPB CTSZ DUSP3 TMEM185A NOSIP ING1 GUCD1 SOCS6 SLC25A34 JUNB CHTOP TREX2

Column: 12864_2017_3719_MOESM3_ESM.xls-Book4_Peaks_related_genes_in_LA-Unnamed_6
Caption: recurrent peaks among 4,544 expressed genes in LM, and 2,826 m6A recurrent peaks among 2,1**3**  data 1. m6A peaks and related genes in muscle and adipose tissues. (XLS 3209 kb)
Genes (1359): ANKRD40 SYNPO2 FANCA SP1 ABI3 CYB561D1 TNFRSF1A PPP1R3E SRRM2 CEP170B HNRNPUL1 TENT4B RNF157 ABCF3 SYNRG MRM3 EIF4G3 IL17RA PPP1R1B CCDC127 DHX34 BRD4 PKD1 PI4KB TNXB DOHH DAB2IP PURA BRWD3 KAT6A EGFLAM DLG5 GTF2F1 SNRNP35 SH3BP2 EMILIN2 SIK3 SLC35E1 FITM2 EN1 LEMD3 LYN UBE2K ZNF839 SAP30BP SEC62 KLF15 NUP153 HECA LENG9 BSDC1 COL4A2 MSANTD4 EBP KLF4 LRATD2 MSL1 ZNF503 PBXIP1 PSMD2 ZNF212 NSD3 ACIN1 TBC1D1 DDX23 SLC16A7 FAM180A PPP6R1 SIAH2 TRIM8 LIMA1 C1orf115 RABGEF1 BACE1 CSK ADRB2 ARGLU1 LYAR RAB13 ANPEP IRX3 PLEKHA6 UCP3 MPHOSPH8 GPATCH3 UBE3B TCEAL8 RNF26 PLCG1 ACKR2 INF2 DDX46 ZCCHC9 AP5Z1 MDC1 USP4 TSHZ2 GATAD2A SLC25A28 NUBP2 MACF1 TENT5C ZNF653 CDC42EP4 RND3 SLC35E2B RBPJ NUFIP2 COL6A1 PHF12 DGAT1 PARS2 WDR24 HUWE1 KMT2E IKBKB CLIP2 FLNC OBSL1 ARHGEF10 ACVR2A CHST7 RIN3 YBX3 SEPTIN11 NDUFV3 UROD MAP4K4 SIN3B DGKZ HELZ JCAD YTHDF2 ATF5 ZNF318 ITSN2 NMT1 DCUN1D3 THAP3 UBXN1 SETBP1 MPHOSPH10 RIPK1 OGA PARG CHRDL1 ECHDC3 ZNF71 ZNF438 CPTP ZNF532 DUSP3 PMEPA1 SMO CHERP FAM43A BICRA NR2F2 HSP90B1 POLR3GL PITPNM2 IL17RC KLF13 MECP2 USP8 SOBP TNRC18 ARMC1 TENM3 CALD1 ZBTB43 DOK1 CTNS OSBP ZNF79 NACC1 GADD45GIP1 ZRSR2 GLIS2 FAM193A SETD5 CYREN IGF1R PEAK1 ARMCX6 TBC1D9B ASXL2 NCOA5 COL5A3 NISCH TSPOAP1 DNAJC14 RRBP1 TRMT2A SOD3 ADD1 AEBP1 CCDC149 MAP6 ATG2A TRIM47 VPS26C MAP3K11 ACBD3 FRMD4B PHF13 ISCA1 JADE1 CTR9 TRAPPC12 CAMSAP2 RBMX2 ZNF512 RAI14 CD248 MAP3K3 ARK2N TMUB2 CHST3 ZBTB10 ZBTB7B TSPYL2 KMT2A MGAT1 DUSP10 CAMLG FBXO32 SERTAD2 CCAR1 FIBIN TMX4 ZC3H4 EIF4G1 MTCL1 GPANK1 CHST15 TNFRSF11A UBFD1 PPM1B VASN PLEKHH3 SMIM15 SLC25A37 SEC63 SERBP1 PHAX AZGP1 BCAR3 NIBAN2 UPF3B UBXN4 TENT5B ANKHD1 BCL9L C1QTNF7 DST SSH1 PHRF1 GOLIM4 GMPPB REV1 UBTD2 ZNHIT6 TACC2 TUT7 SCARA5 TNC EMSY CTSZ ZRANB1 PTRH2 SUPV3L1 PER1 DACT1 ANKRD10 E4F1 PLAGL1 RAB35 CNNM3 KDM3B SYBU GZF1 ZNF496 TAF3 PPAN DENND2B PIAS4 CASC3 WRNIP1 WDR33 GAS2L1 TSLIG3A MRTO4 GIGYF2 JAG1 PTH1R DTX1 EHD1 SRF TLN1 NRP1 PLXNB1 PLXND1 CEP164 CDC42BPB EHBP1L1 NEU1 FHIP1B PRRX2 PITPNM1 PPP6R2 TOP1 VIPR2 PTPRCAP ZFYVE1 ARHGAP35 SCARF2 CHPF NARS1 ZNF622 OLFML3 LRRK1 KMT2D EIF5B ZBTB18 ARHGEF40 RNF4 SAFB PHLDB1 LURAP1 KIAA0513 EXTL3 GARRE1 ZSWIM9 ERG BMPR1A PLEKHO1 SPRY1 DENND5A GALNT2 NIBAN1 GAS7 SIRT7 PRICKLE2 ATF3 TIAM2 RFFL GOLGA4 OLFML2B BRD8 ZSWIM6 PTGFRN PLEKHA7 BICRAL ANAPC7 N4BP1 APLP2 MSC FOXN3 MBP CIITA CREB1 LRRC14 SUPT16H CCDC124 ING2 MPG MGAT2 SETD3 SCAF1 POFUT4 TARBP2 BOD1L1 EIF2B4 SPCS2 ARHGAP21 TAF15 TIMM29 MAPKAPK2 RAPGEF1 SYDE1 MYBBP1A CCPG1 PACSIN2 IRGQ FBXL19 MRPL21 PLEKHO2 CDS2 IZUMO4 PEAR1 RILPL2 PPP1R12A METRNL MYOC ENTR1 REXO4 EMILIN1 PPIG MIDN ABLIM1 NRDC NOSIP CRTC3 MMP2 PARP1 B4GALT5 BAG5 RABL6 FBXO38 CCNQ RTF1 ARIH2 CCDC82 SOCS6 PPP1R16A SFT2D3 NR2F6 ADAMTS5 TREX2 PPP1R3D SNRNP70 RNF19B SH3D19 AHNAK DUSP4 ARAP3 METAP2 MYH7B BAHCC1 TGFBRAP1 SH3PXD2A SCO2 SYNE3 MTMR3 EPDR1 ZNF609 SSRP1 ENAH ARVCF NYAP1 VEGFA SLC37A3 HNRNPAB YJU2B KNOP1 DEPP1 PABPN1 DCTN1 MEX3D ITGAL ATXN7 ERBB2 SEMA6D CEBPD SAP30L SLC4A1AP NAT10 DEF8 ADGRL2 CBR3 ZFTRAF1 GCC1 MRPL14 RSL1D1 FHIP2B COL5A1 CDC42EP2 SNRK C19orf47 EIF2AK3 DZIP1L CAMSAP1 GOLGB1 CCDC57 ISG20L2 IQSEC1 ZNF205 ZNF217 POGZ WIPI2 PLAUR ARHGEF3 COG1 FOXK2 ZBTB16 P3H3 PLOD1 SPSB3 STX17 ARSJ TGIF1 KIF13B RAB11FIP2 ETS2 HDGF NIPBL CLU ZNF316 DEAF1 NOB1 CYB5D2 CECR2 ZBTB2 MYLIP ZNF671 CHPF2 KIF1C UQCC3 C2CD2 FAM89A STK35 KSR1 BCORL1 RGMA ZNF263 OGDH AMOTL1 PPP1R15A CCAR2 TAL1 COG4 MAFB IL4R NR2F1 LIN54 ARHGAP30 ZCCHC3 AATF TRADD EVI5L ZC3H11A PGAP6 CLEC3B FGF18 NCK1 ACTA1 TBC1D10B NSMCE3 ICOSLG PIK3CA NALF2 OGFRL1 POLE3 RBFA LETM1 MSN HEXIM1 CCDC9 SLC25A34 TPM4 PINX1 BAZ2A KIAA2013 CCDC25 ESRRA ANP32B WAPL LAMC1 FYCO1 TMEM186 GIMAP4 ZBTB47 CDCA4 PGRMC2 ITGB1BP1 RSF1 PRKCSH GFOD1 TBCC CKAP4 AHDC1 PLEKHM2 POMGNT2 PPP1R3B ACVR1 SMUG1 GGA3 CCDC9B AFG3L2 LRP3 TPR WBP1L PNPLA3 ULK2 LRIG3 MUL1 FZR1 GPAT4 HOXA6 KLF9 GAB2 SYNM SETDB1 BHLHE41 ZMYND8 EDF1 CTTNBP2NL GJC1 GADD45G TPM1 PRRC2C ZNF395 RGS3 ZBTB1 CREBBP CHD2 ZBTB34 TESK1 RUSC1 TBC1D16 SUSD6 FKRP ZGPAT PYM1 RIPOR3 RIT1 IFIT5 ALG12 GADD45B HIRIP3 MRPL54 TAPT1 TMEM63A SCARF1 CCDC80 INSYN1 RING1 SPAG7 CCDC85B LRRC8A TLNRD1 BORCS6 LLPH MAN1C1 CDC42EP1 EXT2 ACTN4 STAT2 CUL9 ZBTB4 GOLM1 SART3 MAF1 SETD1A MXD4 ITGA5 MAP1B ARF6 SMAD6 AMBRA1 TMEM42 ADO THOC2 CNOT3 TPCN2 ARHGEF15 CSRNP1 ZNF366 TRIM41 ATXN7L2 TTYH3 LEMD2 DCHS1 IER2 CDK13 RWDD3 SRRT GBP1 ENG C7orf25 ARID1A HOXD4 CHKA ZNF598 KLHL29 UBE2Q1 ATOH8 EIF3J PRRT2 GFOD2 GPATCH4 TAB1 MAFK DIPK2B APBB1 CLIC5 EIF4ENIF1 MAGEF1 ZBTB7A WDR45 PCDH1 DICER1 ZEB1 DDX42 MYO10 LAS1L IGFBP5 UROS NR3C1 LRP6 GASK1A EGLN1 TSKU APOL6 BCAR1 RETREG1 KANK3 CIPC RUNX1T1 IRF2BP1 OLFM1 NBR1 SLC43A2 PEX14 ZNF282 ARHGAP23 ASB8 CXXC5 JARID2 ING1 RIC1 SH3PXD2B WSCD1 CFAP410 B4GALT7 ADPGK MEOX2 RAB3GAP1 EHMT2 CDKN1B TCOF1 URGCP ANKRD11 RAB11FIP4 DNTTIP2 SUDS3 BHLHE40 PTOV1 RREB1 NFKBIL1 FAM193B EXOSC4 FJX1 NDUFS6 NOP53 ZNF576 SZRD1 KIRREL1 CDK12 VWA1 UBE2H FUT8 PPARD SEMA6A FAM20B SMPD1 VWF ARHGAP25 TAGAP PUS1 MN1 MESD SYNJ2 NID2 ADAMTS15 ST13 TMEM200B DEK FOXO4 CHD9 KCTD10 PCDH12 GIMAP1 TUSC1 NPLOC4 MAST2 TMEM204 NOM1 CD93 NUAK1 POFUT1 RAB20 TPM2 YAP1 HMGN4 GJA4 MAGI3 SMARCD3 LMO2 PDE4B KDM5C DDX21 CTBP2 TRAK1 TAPBPL OLFML2A NTF3 FBXO42 IRAG1 SSU72 PPP2R5A RUSC2 FUT4 RASSF10 BRD3 SDHAF1 SLAIN2 AMOT SMAD7 CCDC8 DNAJC18 TMA16 SUPT5H BTG2 RRS1 TMEM53 NUP62 LAMB2 ITPKC P3H1 MTHFR MYH11 CTIF DDX20 TCAP BRMS1 LUC7L3 IQCC FHOD3 FURIN MAML1 TOE1 SOCS3 UBALD1 SOX12 TNNC2 RNF6 PLIN4 GLYR1 IRF3 TOR1A HNRNPM ATN1 TRIM21 SERTAD1 SVIL RBM39 POLR1B ATRN TENT5A CIC ZFTA FAM114A1 MCAT KBTBD2 PLEKHG3 COL4A1 ZNF787 CAPNS1 PLAT AK1 CLEC14A CBX8 WDR26 LRRC32 AP5S1 RIC8B SH2B3 TECPR2 LUC7L LARP4B FASN VIRMA ADCY9 AGAP1 ANKRD24 SH3BP5 CHST14 GIMAP6 RBM15B COX19 PCSK7 SEMA3D CHMP1A TTF1 ASRGL1 SDE2 RBM14 FAM13A MARVELD1 MRPS34 EGLN2 LDB1 RAPH1 MEGF8 BCL2L2 RGS10 RTL6 COL6A3 DNAJB1 EZR POLR3E TACC1 TMEM175 RGL1 BMP4 CD40 MICAL3 AEBP2 TAOK2 FBN1 CCM2 UPF2 FOXO1 XPC PRDM4 ZNF22 ZNF830 YWHAG ANKS3 ATP9A NAT9 ZNF202 CLTB FAM53B THSD1 CDC42BPA DENND2A DNAJB4 PELO TSR3 MTCL2 PJA1 PRF1 LIFR ZNFX1 CHTOP AFDN KCNK5 PPP1CA CNP ABCA1 FBXW7 ULK1 FKBP8 SMKR1 HDAC4 N4BP3 FAM50A TRIM26 ITSN1 PAGR1 PER3 ZNF768 CEBPG CREBZF LARP1 RALGDS TNRC6C ELOA SH2B1 RB1CC1 SNRNP27 HSPA13 NRP2 PALM RDX NSUN2 IP6K1 PTX3 FAM171A1 PNN CCDC14 ERP29 HSPA12A RGS1 PTPN1 DNAJC3 PCNX3 PTMA KMT2B TMEM115 RFLNA TSC22D1 FOXO3 LRP10 SETX SLC16A5 ARL4A CNNM4 SMC1A ARL16 FANCE TFE3 RASA1 MGAT3 WDR91 SCO1 GUCD1 SCAF4 TRIM44 ZDHHC12 CD14 STX11 NARF TMEM214 MED11 ANKRD39 PEX6 KLF7 FAT1 SERTAD3 ZXDC ADGRD1 MON1B ZNF174 CDR2L HTATSF1 RHOB CLMN PPM1G PCF11 DDX31 SNX21 FBXW4 OTUD4 BTBD7 TOR1AIP1 IFFO1 LIG3 WTAP RIPK3 GAS6 NCOR1 NUDT1 BCL2L13 FUS LARP6 AKAP12 RRP15 TCEAL2 CHMP4B GAL3ST4 ADM NR1D2 RILPL1 TRIP12 RALGPS2 SMARCA2 PXDC1 DDRGK1 RASIP1 ZCCHC2 BAZ1B TRIM68 ZBTB22 INVS TADA2B PATZ1 RALBP1 ZNF662 FAM20A KDM2A TERF2 ZBTB17 SETD1B TPM3 FBXO31 USP10 SLC35F6 C1orf74 H1-3 SNRNP48 CPXM1 SPRY2 FBXW2 CSNK1G2 CBX4 ANGPTL2 MRPL36 CES1 EMILIN3 G0S2 BAHD1 H2AX ATP8B2 C5orf24 PLEKHF1 HYAL2 RPUSD1 ORAI1 SRP68 ASB6 RBM25 MTSS2 JADE2 TGFB3 PPP1R26 RAPGEF2 NTMT1 GBA2 FZD6 WIZ MNDA MYH9 TRIM65 ICMT DLL4 WNK1 SEMA3F LAD1 NUB1 PARP10 CCDC71L ANKRD17 CRAMP1 BCAM CANT1 FLT3LG LANCL2 UBE2O RNPEPL1 C11orf68 IQCJ-SCHIP1 ARMCX3 C1QTNF2 ARID4B SLC66A1 ATXN7L3 ICAM1 ANKRD27 TST SOX17 MAN1A1 NET1 ARID1B MARK1 ANKH CHD4 TOR1B A4GALT ST6GALNAC2 CHD7 SASH1 POGK MAZ RCSD1 SMAD2 SETD2 INKA2 TRAF6 THAP7 MOB3C ADGRA3 CTNND1 MBD3 FOXK1 TNS3 U2SURP CSGALNACT1 KLF6 UTP3 WDR20 MTRR MTMR1 MRTFA HEG1 IL10RA ANKRD28 AKAP8L GNA12 SLC38A10 STX16 STX4 TBL1Y CLIP1 ARL6IP4 FRMD3 BPNT2 CORO2B DAAM2 PPARGC1B MRPL16 SRSF4 MLXIP TEN1 TMEM52 GPRC5B ANKS1A HIVEP2 HES3 DNAJC21 SPSB2 HNRNPU MLLT1 RNF145 UACA CDC34 NFIB DIPK1B CNOT12 GATA2 PTGER4 NOTCH4 IKBKG BRD2 THRA HOXB3 CHST2 SNW1 HYOU1 FGF2 PAF1 FRY SHROOM1 NUMA1 MIA3 RASA3 NDUFB8 DES SEMA3G CNPY3 PRPF38B ASXL1 CHD3 NFATC2 KIF3C SPRED2 IRF2BPL EFNB2 PPP1R9B SLC25A29 PTPN13 C1orf174 HYAL1 ANKRD35 NEXN DEDD2 UVRAG INKA1 EFNA1 SFSWAP CITED2 BLOC1S4 DYRK2 ANKEF1 ZC3H13 PSME3 PODXL NKAPD1 OTULINL ZIC1 SCARA3 PRPF6 CHMP6 CNIH3 WDR55 ZDHHC14 AFF4 QRICH1 PLK2 ESS2 SECISBP2L B4GALT1 MTF1 NEK9 PPL ANGPTL4 MOGAT2 KHNYN ISG15 TMEM185A ACSS2 MED19 SIX2 JUNB TAF5L TCF15 AXIN1 RARA EHD4 EGR2 FTSJ3 MAGI1 WDFY1 POLR1G ICAM2 AUTS2 TASOR2 OTUD7B PKD2 SIN3A TOR4A EPHB6 DHX16 MXRA5 GPR146 NHERF2 LTBR HNRNPA3 SART1 NHSL1 NSRP1 DAXX OLFML1 THEMIS2 HIVEP1 OAF CCDC88C LDLRAD4 EP300 ADAMTS1 ARHGAP6 CLDN5 ABL1 CEP68 HOXD8 RPS6KB1 SGMS1 ODAD4 TMA7 TBX2 POP7 RBBP6 UBP1 GALNT1 EIF3A RBM6 NSD2 THBD ANGPT2 CWC22 RIMOC1 CLMB HLX HMOX2 RNF121 C12orf43 FAM47E-STBD1 CEP120 PRMT9 PRRC2A LACTB HS6ST1 AGAP3 ST3GAL2 ZSWIM8 MAP3K10 GRK3 IER3 MTERF4 SHOC2 ADAR CCDC102A DCTN4 SAFB2 DMRT2 KCNQ4

Column: 12864_2017_3719_MOESM3_ESM.xls-Book4_Peaks_related_genes_in_LA-Unnamed_7
Caption: recurrent peaks among 4,544 expressed genes in LM, and 2,826 m6A recurrent peaks among 2,1**3**  data 1. m6A peaks and related genes in muscle and adipose tissues. (XLS 3209 kb)
Genes (200): PAGR1 FASN BTG2 CD93 SMPD1 DCHS1 NR3C1 MGAT2 LIG3 TST SCO2 CD14 SGMS1 ZNF239 OGDH QRICH1 MPHOSPH8 TPM1 ANGPTL2 MAP3K10 NR2F6 ARL6IP4 SPRY1 TMEM115 WDR26 SMAD2 SLC15A3 MYOC CLEC14A ARAP3 ZBTB47 NRDC ZNF830 FAM50A FOXO3 MAN1A1 LRRC8A CD248 GLUL BAHD1 DYNLL2 CSGALNACT1 ZNF316 SNRNP35 DCUN1D2 TRMT2A SLAIN2 OAF TSHZ2 NUAK1 SERBP1 UPF2 PLIN4 AHNAK GFOD1 BACE1 TCAP MGAT1 C1orf115 FOXO4 JUNB SMAD7 WNK1 CDKN1B ST3GAL2 BRMS1 PXDC1 DGAT1 DUSP4 CLU BCL9L C1orf74 SAFB2 HYAL2 MAP6 DNAJB1 ZNF622 CHST7 SH3BP5 TGFBRAP1 ARMCX3 KLF13 PPP1R15A YBX3 UBE2H RUSC2 PSMD2 CDC42EP2 ZNF609 SHOC2 DLG5 TCEAL2 PPARD ISG15 MRPL36 VEGFA DENND2A SOD3 DTX1 SH3D19 CDC42EP4 CDC42EP1 FAM43A NMT1 BRD2 CHD4 PGRMC2 SART1 CAPNS1 C11orf68 CCDC80 UQCC3 EHBP1L1 MEX3D ZCCHC9 TNRC18 POP7 HNRNPU CEBPG HCFC1 ANKRD11 STX4 IER3 SUPT5H MYLIP PPP1CA PPP2R5A ACTN4 SOX17 DEK FBN1 TRIM8 ANPEP ECHDC3 IRF2BP1 ATOH8 DZIP1L HNRNPAB ACSS2 MYO18A HMGN4 NR2F2 FOXN3 SLC25A29 APBB1 GADD45G KLF9 MMP2 S100A16 G0S2 ARMCX6 ADD1 THBD JCAD SRRM2 SFSWAP EIF3J TNC PSME3 PABPN1 DNAJC14 SMAD6 IRX3 EGLN2 DMRT2 SPAG7 TRIM44 DNAJC21 GPANK1 HSP90B1 BRD3 GRB2 PKD2 SRP68 UBE2K MRPS34 SPCS2 DHX34 CEBPD EMILIN1 LAMC1 FKBP8 HS6ST1 ZNHIT6 NDUFB8 SART3 CCDC102A RILPL2 PPP1R9B CCDC124 TUT7 TPM2 METAP2 UTP3 CDK13 RRM1 FBXW4 TRIM26 RHOB MSL1
